Gene lists read by software from the paper's tables and supplementary files (Rummagene). Names were converted to human gene symbols, whatever the organism studied; row order is not kept.

Genes (10): FOXA2 GLI1 NODAL NOG SOX9 TBXT WNT11 WNT5A YAP1 ZIC3
Column: mmc1.pdf-1-Gene_name; mmc2.pdf-13-Gene_name

Genes (12): ALDOA BPTF HSPA8 KRT1 KRT10 KRT14 KRT9 MYH4 MYH9 NES POU5F1 VIM
Column: mmc1.pdf-5-KFT_35_81_6_60; mmc2.pdf-17-KFT_35_81_6_60

Genes (5): GAPDHS GMPR2 PABPC1 PRSS3 TPM2
Column: mmc1.pdf-6-APOO; mmc2.pdf-18-APOO

Paper: PMC11405157
